Paper: PMC3466557 (part 1 of 7)
Gene lists read by software from the paper's tables and supplementary files (Rummagene). Names were converted to human gene symbols, whatever the organism studied; row order is not kept.

Column: cc-11-3472.nxml--Unnamed_1
Caption: CRMs were found to be significantly up- or downregulated by the administration of CDDP (**Table 1**)  Table 1. Transcriptional modulation of cisplatin (CDDP)-response modifiers (excerpt from Spreadsheet S5)SymbolWSB2MAT2AMCL1PPM1JRRADHGDKHSRPCD151UBE2L3TMED1SEMA3CEEF2ALDH7A1PDXKSLC22A18ASFN3KRPDHRSXTRIP4SOCS6
Genes (18): ALDH7A1, CD151, DHRSX, EEF2, FN3KRP, HGD, KHSRP, MAT2A, MCL1, PDXK, PPM1J, RRAD, SEMA3C, SOCS6, TMED1, TRIP4, UBE2L3, WSB2

Column: cc-11-3472-s02.xls-CDDP_24h-Symbol
Genes (1655): AASDHPPT, ABCB6, ABCC1, ABCC3, ABCC5, ABHD12, ABL2, ABR, ABRACL, ABRAXAS1, ABTB3, ACAA1, ACAT2, ACBD4, ACKR3, ACOT2, ACOT7, ACSS1, ACSS2, ACTA2, ACTB, ACTC1, ACTG1, ACTL8, ACTR10, ADA, ADAM9, ADAMTSL5, ADAP2, ADCK2, ADCY3, ADGRG1, ADGRL1, ADI1, ADK, ADORA2B, ADRA2C, ADRM1, AEN, AGPAT3, AGPAT5, AHNAK, AHNAK2, AIG1, AJUBA, AK1, AK2, AK3, AK5, AKAP8, AKIP1, AKR1C1, AKT2, ALDH1A1, ALDH1A3, ALDH1B1, ALDH3A1, ALDH3B1, ALDH7A1, ALDOA, ALG14, ALKBH2, ALMS1, AMBP, AMIGO2, AMZ2, ANG, ANGPTL4, ANKK1, ANKRA2, ANKRD10, ANKRD11, ANKRD39, ANKS1A, ANO6, ANTXR1, ANXA1, ANXA11, ANXA2, ANXA8, AOPEP, AP2A2, AP3S1, APBB1, APBB1IP, APH1B, APOH, APOO, ARAP1, ARF1, ARFGAP1, ARFGEF3, ARHGAP26, ARHGAP33, ARID1B, ARL4A, ARMCX6, ARPC2, ARPP19, ARVCF, ASAP2, ASL, ASMTL, ASPH, ASPM, ASRGL1, ASTN2, ATF3, ATG4B, ATMIN, ATOX1, ATP1B1, ATP23, ATP2A2, ATP6AP2, ATP6V1G1, ATXN10, ATXN3, AUH, AUP1, AVEN, AVP, AZIN1, B2M, B4GALT4, B4GALT5, BAALC, BABAM2, BAG3, BAGE, BAK1, BAMBI, BANP, BATF3, BAX, BBC3, BBS4, BBS9, BCAN, BCAT1, BCL2A1, BCL7C, BCS1L, BEX2, BFSP1, BHLHE23, BIRC3, BIRC5, BLCAP, BLOC1S2, BLVRA, BMAL1, BMP8A, BOLA3, BORCS7, BRAT1, BRCA1, BRD7, BRD8, BRI3BP, BRIX1, BRMS1L, BTBD1, BTBD10, BTBD6, BTG3, BYSL, C11orf24, C14orf119, C17orf75, C18orf21, C1GALT1C1, C1QTNF6, C1S, C1orf122, C1orf50, C2CD4B, C9orf78, CABLES1, CABYR, CACNA1B, CACNA1I, CACYBP, CADM1, CALCB, CALD1, CAMK2N1, CAMKK2, CAMTA2, CAPG, CAPN10, CAPN15, CAPZB, CARD9, CARHSP1, CASK, CASP3, CASP6, CASP8, CASP9, CAV1, CAV3, CBR4, CCDC167, CCDC24, CCDC34, CCDC43, CCDC51, CCDC74A, CCDC74B, CCDC90B, CCDC91, CCL2, CCL20, CCL26, CCN1, CCNG1, CCNJ, CCNK, CCS, CCZ1B, CD151, CD24, CD47, CD70, CD99L2, CDADC1, CDC42, CDC42EP5, CDC42SE2, CDH1, CDH15, CDH2, CDH24, CDH4, CDK2AP1, CDK6, CDKAL1, CDKN1A, CDKN1C, CDR2L, CDRT4, CEACAM1, CELSR1, CENATAC, CENPW, CEP170B, CEP20, CEP250, CEP43, CEP95, CES2, CETN2, CFAP298, CFAP65, CFDP1, CFHR1, CGGBP1, CGRRF1, CHCHD3, CHCHD6, CHMP1B, CHST11, CHST12, CHST14, CHST7, CIAO1, CIAO2A, CIAO2B, CIB1, CIMAP1D, CIPC, CIT, CKB, CKLF, CKS2, CLASRP, CLCC1, CLCN6, CLDN23, CLEC16A, CLEC2D, CLIC4, CLMB, CLMP, CLP1, CLU, CMIP, CMSS1, CMTM3, CMTM7, CNDP2, CNIH4, CNOT6, COCH, COG1, COG8, COL18A1, COL4A2, COL5A1, COMMD1, COMMD10, COMMD3, COP1, COPB1, COPRS, COPS4, COPS9, COQ10A, COX11, COX6A2, COX8A, COXFA4, CPEB4, CPLX2, CPT2, CR2, CRIP1, CRIP2, CRLF1, CSGALNACT1, CSNK1E, CSRP1, CSRP2, CST5, CSTF2, CTBP1, CTBP2, CTNNA1, CTR9, CTSH, CTSV, CTSZ, CUEDC2, CUX1, CWC27, CXCL1, CXCL2, CXCL3, CXCL5, CXCL8, CXorf38, CYB5A, CYB5R1, CYB5R3, CYFIP2, CYLD, CYP1A2, CYP24A1, CYP4F2, DCBLD2, DCDC2, DCLK3, DCP1B, DCTN6, DDB2, DDIT3, DDIT4, DDR1, DDX20, DDX21, DDX28, DDX50, DDX54, DEAF1, DECR2, DENND1A, DENND2D, DEPDC7, DGAT1, DGCR6, DGCR6L, DHRS2, DHRS3, DHRS7, DHRSX, DHX15, DHX30, DIAPH2, DIMT1, DKK1, DLC1, DLD, DLGAP3, DNAJA1, DNAJA3, DNAJB1, DNAJB2, DNAJB6, DNAJC1, DNAJC18, DNAJC21, DNPH1, DNTTIP2, DOCK3, DPH6, DPM1, DPY19L1, DPYSL2, DPYSL4, DPYSL5, DRAM1, DRAXIN, DSTYK, DTWD1, DTX3, DUSP1, DUSP11, DUSP14, DUSP15, DUT, DUX4, DYM, DYNLL1, DYNLL2, DYNLT1, DYRK3, E2F1, E2F2, E2F7, E4F1, EBI3, EDARADD, EED, EEF2, EFCAB11, EFNA1, EGR1, EI24, EIF2AK4, EIF2B1, EIF2B4, EIF3D, EIF3E, EIF3M, EIF4A1, EIF4EBP1, EIF4EBP2, EIF5B, EIPR1, ELMO2, ELMOD3, ELOB, ELOVL5, ELP4, EML4, EMP1, EN2, ENC1, ENDOD1, ENKD1, ENO1, ENOX2, ENTREP3, EPAS1, EPCAM, EPHB2, EPN2, EPN3, EPS8L2, ERCC1, EREG, ERGIC1, ERRFI1, ESYT2, ETHE1, EVL, EXO1, EXOSC1, EXOSC10, EXOSC4, EXT1, EZR, F11R, F12, F2RL2, F8A1, FABP5, FAF1, FAHD2A, FAIM, FAM199X, FAM234A, FAM43B, FAM50A, FAM53C, FAN1, FANCC, FAS, FASTKD2, FAU, FBLN1, FBXL17, FBXL19, FBXL6, FBXO22, FBXW5, FDFT1, FDXR, FGF18, FGFBP3, FGFR1, FHIP2B, FICD, FITM2, FKBP9, FLNB, FLVCR1, FLYWCH1, FN3KRP, FNDC3B, FOCAD, FOXA3, FOXB1, FOXL2, FOXN3, FOXP1, FOXQ1, FRMD8, FTSJ3, FUT8, GABARAPL2, GABRB3, GADD45A, GADD45B, GADD45GIP1, GAL3ST1, GALK1, GALK2, GALNT14, GALNT3, GALR3, GAMT, GBA1, GBE1, GCHFR, GCNA, GDF11, GDF15, GDNF, GEM, GEMIN4, GEMIN6, GET4, GGH, GGT6, GINS2, GJC2, GLI1, GLIPR2, GLIS3, GNAZ, GNE, GNG4, GNRH2, GOLGB1, GP1BB, GPATCH11, GPATCH4, GPC6, GPD1L, GPN3, GPR107, GPR150, GPR153, GPR156, GPR39, GPRASP2, GPRC5C, GPSM1, GPSM3, GPX1, GPX2, GPX4, GRB10, GRB14, GREB1, GRIN1, GRIN2C, GRIN2D, GRK5, GRWD1, GSDME, GSR, GSS, GTF2A2, GTF2H5, GTF2IRD1, GTF3A, GTF3C4, GTF3C6, GTPBP3, GULP1, GXYLT1, GYG1, H1-3, H2AC11, H2AC14, H2AC15, H2AC17, H2AC20, H2AC25, H2AC7, H2AJ, H2BC14, H2BC15, H2BC26, H2BC3, H2BC9, H4C11, H4C13, H4C2, H4C3, H4C4, HACD1, HACD2, HAGH, HAGHL, HARS1, HARS2, HAUS3, HAX1, HCCS, HCFC1R1, HDAC4, HDDC3, HERPUD1, HES1, HES2, HES7, HEYL, HGD, HGSNAT, HIBADH, HIBCH, HIC2, HIKESHI, HINT2, HIP1R, HIPK2, HLA-A, HLA-B, HLA-C, HLA-F, HLCS, HMGB3, HMOX1, HMOX2, HNRNPA2B1, HNRNPA3, HOXC13, HPCAL1, HPRT1, HPS6, HRAS, HRK, HROB, HSD17B1, HSD17B10, HSF1, HSP90AA1, HSP90AB1, HSP90B1, HSPA1A, HSPA1L, HSPA4L, HSPA5, HSPA6, HSPA8, HSPD1, HSPH1, HTATSF1, HTRA3, HYAL3, HYPK, IBTK, ID1, ID2, ID3, ID4, IDH2, IER5, IER5L, IFI27L1, IFI30, IFIT1, IFRD1, IFT22, IGF2R, IGFBP2, IGFBP3, IGFBP4, IKBIP, IL11, IL15, IL20RB, IL27RA, ILDR1, ILF3, ILRUN, IMMP2L, IMP3, IMPA2, IMPDH1, IMPDH2, INAVA, ING1, INHBB, INPP1, INPP5A, INSL4, INTS13, IQGAP2, IRF5, IRF7, IRGC, IRS1, IRX3, ISCU, ISG15, ISOC1, ITGB1, ITPK1, ITPKA, ITPKC, ITSN2, JADE2, JPT2, JTB, JUN, JUP, KANK3, KAT2A, KAZALD1, KCNMA1, KCTD1, KCTD9, KDELR2, KEAP1, KHNYN, KHSRP, KIAA1191, KIAA1586, KIF16B, KIF20A, KIFBP, KISS1R, KLC3, KLF10, KLF13, KLF6, KLHDC2, KLHL29, KLHL7, KLK3, KMT2C, KPNB1, KREMEN2, KRT18, KRT7, KRT8, KRT80, KRT83, KRTAP4-7, KYNU, LAGE3, LAMA5, LAMB1, LAMB2, LAMTOR2, LARS1, LBH, LBX1, LCE2C, LCE5A, LDAF1, LEO1, LGALS1, LGALS3, LGALSL, LGR4, LHFPL2, LINGO1, LMF2, LMNA, LMO7, LONP1, LOXL2, LPCAT1, LPGAT1, LPP, LRBA, LRFN4, LRP10, LRP3, LRPAP1, LRRC20, LRRC37B, LRRC40, LRRC47, LRRC57, LRRFIP1, LSM11, LSM3, LSM7, LSM8, LTV1, LYAR, LYNX1, LYRM4, LZTS2, MAD2L2, MAFA, MAFG, MAGEA6, MAGED1, MALL, MAN1B1, MAN2A2, MANF, MAP1B, MAP1LC3B, MAP4, MAP6D1, MAP7, MAPK11, MAPK1IP1L, MAPKAPK3, MAPRE1, MARVELD1, MAT2B, MAVS, MBNL2, MBOAT2, MC1R, MCAT, MCCC2, MCM3, MCM5, MCM6, MCM7, MDH1, MDP1, ME1, MEAK7, MED13L, MED19, MESP1, MEST, MET, METAP2, METRN, METTL1, METTL5, MEX3D, MFN2, MFSD12, MGAT5B, MGLL, MGME1, MGRN1, MGST1, MGST2, MIB2, MICAL1, MICU1, MID1, MIMS2, MISO1, MKKS, MKNK2, MLC1, MLEC, MLKL, MLPH, MNX1, MON2, MORN2, MOSPD1, MPG, MPHOSPH10, MPRIP, MPST, MR1, MRGPRF, MRM1, MRPL14, MRPL16, MRPL27, MRPL28, MRPL32, MRPL35, MRPL37, MRPL38, MRPL39, MRPL44, MRPL46, MRPL55, MRPL9, MRPS11, MRPS12, MRPS24, MRPS26, MRPS7, MRPS9, MRS2, MSH6, MSI2, MSRA, MT-CYB, MT1A, MT1B, MT1E, MT1F, MT1G, MT1H, MT1X, MT2A, MTERF4, MTHFD1L, MTHFD2, MTIF2, MTMR14, MTNAP1, MTO1, MUC2, MYADM, MYCBP, MYCN, MYH14, MYH9, MYLK, MYO10, MYO1C, MYO1E, MYO6, MYO9A, MYOM2, N4BP3, NADSYN1, NANOS1, NAPG, NBEA, NCBP2, NCS1, NDFIP1, NDRG2, NDUFA12, NDUFA2, NDUFA5, NDUFA6, NDUFA8, NDUFAF1, NDUFAF2, NDUFS4, NDUFS5, NDUFV3, NEDD4, NEFL, NEMF, NENF, NETO2, NEUROG1, NEUROG3, NFE2L3, NFIA, NFKBIA, NFKBIB, NFKBIE, NGEF, NINJ1, NKD2, NKX2-5, NKX2-8, NLE1, NLRX1, NMB, NME7, NMI, NNMT, NOC3L, NOL3, NOL7, NOP58, NOPCHAP1, NPBWR1, NPM1, NQO2, NR0B1, NR1H2, NR2C2AP, NR4A1, NRCAM, NRG1, NRIP1, NRP1, NRSN2, NSMCE2, NSUN4, NSUN5, NTNG2, NTPCR, NTRK3, NUB1, NUCKS1, NUDCD1, NUDT1, NUDT11, NUDT18, NUDT21, NUDT22, NUDT4, NUDT5, NUPR1, OAS3, OAT, OAZ1, OCRL, OGFOD1, OGFRL1, OLA1, OPLAH, OPTN, ORC6, OSCAR, OSR2, OTUD7A, OTULINL, P2RY2, P4HA3, P4HB, PA2G4, PABPN1, PAFAH1B1, PAICS, PAK1IP1, PALLD, PALS1, PAQR7, PARD3, PARD6G, PARN, PARP3, PAWR, PBK, PBX1, PC, PCBP4, PCCA, PCM1, PCNA, PCNP, PCSK1N, PCSK5, PDCD4, PDCD5, PDLIM5, PDXK, PDZD7, PELI3, PELO, PEPD, PEX10, PEX14, PFKFB3, PFKL, PFKP, PGD, PGK1, PHF19, PHKB, PHLDA2, PHLDA3, PHLDB3, PHOX2A, PHPT1, PHYH, PI4KA, PI4KB, PIDD1, PIERCE2, PIF1, PIGF, PIGL, PIM2, PIMREG, PITRM1, PLCE1, PLCL2, PLCXD1, PLEKHA1, PLEKHF1, PLEKHO1, PLIN2, PLK2, PLK3, PLOD2, PLPPR2, PLS3, PLXNB2, PMAIP1, PMEPA1, PML, POGLUT2, POLA1, POLG, POLH, POLR1D, POLR1H, POLR2D, POLR2F, POLR2H, POLR2L, POLR3GL, POP1, POP4, POR, PPA2, PPARG, PPIF, PPM1D, PPP1CB, PPP1CC, PPP1R11, PPP1R14A, PPP1R14B, PPP1R15A, PPP1R9A, PPP1R9B, PPP2CB, PPP2R2D, PPP3CA, PRC1, PRDM11, PRELID1, PREX1, PRG2, PRKAB1, PRKAB2, PRKCA, PRM3, PROCR, PROP1, PRPSAP2, PRR15, PRR3, PRR5, PRR7, PRXL2A, PSD3, PSMA1, PSMA6, PSMB10, PSMB8, PSMC6, PSME1, PSME2, PTAFR, PTBP3, PTCD1, PTEN, PTGES3, PTK2, PTP4A1, PTP4A2, PTPMT1, PTPRK, PTPRM, PYCARD, QDPR, R3HCC1, R3HDM2, RAB10, RAB11A, RAB14, RAB15, RAB21, RAB24, RAB2A, RAB31, RAB3B, RAB4A, RABGAP1L, RAD51C, RAI1, RALA, RAX2, RBM22, RBM28, RBM3, RBM39, RBM5, RBMX2, RBMXL1, RCL1, RDH10, RDX, REEP2, REEP5, RELB, RETSAT, REXO2, RFK, RFX5, RHBDF1, RHBDF2, RHCG, RHOC, RHOD, RILP, RIN1, RINT1, RIOK2, RMP64, RNASEH2C, RNF113A, RNF135, RNF141, RNF167, RNFT2, RNPEP, ROBO1, RPAIN, RPL13, RPL22L1, RPL23A, RPL39L, RPL7L1, RPP21, RPP25, RPS19, RPS24, RPS27L, RPS6KA3, RRAD, RRM1, RSPO3, RSRC1, RTCB, RTL5, RTN4, RWDD1, RYBP, S100A13, S100A2, S100P, SAA1, SAC3D1, SAE1, SAMD11, SAMM50, SAP18, SAP30L, SAPCD2, SAT1, SCARB2, SCARF2, SCD, SCO2, SCRIB, SCRT2, SDC1, SDF2L1, SDHA, SEC22A, SEC31A, SEC61A1, SELENBP1, SELENOH, SELENOM, SELENOT, SEMA3B, SEMA6B, SEMA6C, SERF1A, SERF1B, SERGEF, SERPINB1, SERTAD1, SESN1, SF3A3, SF3B3, SH2D2A, SH3D19, SH3GLB1, SH3KBP1, SH3RF1, SHC1, SIDT2, SIL1, SINHCAF, SIPA1L3, SLC10A4, SLC12A2, SLC12A4, SLC13A2, SLC16A5, SLC22A23, SLC22A3, SLC25A13, SLC25A15, SLC25A22, SLC25A33, SLC26A1, SLC26A11, SLC29A1, SLC2A1, SLC2A4RG, SLC35B4, SLC35E3, SLC35E4, SLC35F3, SLC38A1, SLC38A12, SLC39A11, SLC3A1, SLC3A2, SLC41A3, SLC4A11, SLC52A1, SLC61A1, SLC7A11, SLC7A5, SLC7A6, SLC9D1, SLCO1B3, SLIT3, SMAD2, SMAD3, SMARCD3, SMIM3, SMN1, SMO, SMYD3, SNAI1, SNAPC4, SNAPC5, SND1, SNRNP25, SNRNP27, SNRPA1, SNX1, SNX2, SNX21, SNX5, SOD1, SOD2, SOX1, SOX17, SOX3, SOX8, SP110, SP3, SP5, SPAAR, SPAG9, SPANXA1, SPANXB1, SPANXD, SPATA2L, SPEF1, SPEM2, SPHK2, SPIDR, SPINT2, SPP1, SPPL2B, SPR, SPRR2G, SPRYD4, SPRYD7, SPTSSA, SQSTM1, SRA1, SREBF1, SRGAP2, SRP14, SRP68, ST8SIA2, STC2, STIP1, STK17A, STK24, STK25, STK26, STK40, STOM, STX16, STX6, STX8, STXBP3, SULF2, SULT2B1, SUMF1, SUPT7L, SURF2, SUSD6, SYN1, SYNGR4, SYNPO, SYTL5, TACC2, TACO1, TAF10, TAF11, TAF3, TAF9, TAFA5, TAGLN2, TANC2, TAP1, TARS2, TBCD, TBKBP1, TBL1Y, TBX2, TCEAL8, TCEAL9, TCF12, TCF25, TCP11L1, TCTN3, TEAD1, TEFM, TENM2, TEP1, TESC, TESK1, TEX10, TEX30, TFAM, TFB2M, TFPI, TGFBI, TGM2, THADA, THAP4, THSD1, THUMPD2, TICAM1, TIGAR, TIMELESS, TIMM8A, TIMP1, TKT, TLNRD1, TLX2, TM4SF1, TM4SF5, TM7SF2, TM7SF3, TMA7, TMBIM1, TMEM121, TMEM132A, TMEM141, TMEM14C, TMEM150A, TMEM158, TMEM230, TMEM237, TMEM263, TMEM33, TMEM50A, TMEM51, TMEM64, TMEM68, TMEM79, TMEM92, TMF1, TMSB4X, TMTC3, TMX4, TNFAIP1, TNFAIP2, TNFAIP8, TNFRSF10A, TNFRSF10B, TNFRSF12A, TNFRSF14, TNFRSF1A, TNIP1, TNK2, TNS3, TNXB, TOMM7, TOR1A, TOR3A, TP53I3, TP53RK, TPCN1, TPD52, TPD52L1, TPM1, TPM2, TPM4, TRA2B, TRABD, TRAPPC2B, TRAPPC3, TRAPPC5, TRIAP1, TRIB1, TRIB3, TRIM16, TRIM32, TRIM35, TRIM7, TRIM8, TRIP11, TRIP6, TRUB1, TSLIG3C, TSPAN6, TSPYL1, TST, TTC7A, TTC7B, TTC9C, TUBA1C, TUBA4A, TUBA4B, TUBB, TUBB6, TULP4, TUSC2, TWF1, TXNDC17, TXNDC9, TXNL4A, TXNL4B, TYSND1, TYW1, UBA5, UBC, UBE2A, UBE2D3, UBE2H, UBE2L6, UBE2S, UBE4A, UBFD1, UBIAD1, UBL3, UBOX5, UBR4, UCHL1, UGDH, UGT1A6, UHRF1, UMPS, UNC45A, UNG, UPP1, UQCC1, UQCRB, UQCRQ, UROD, USB1, USP18, USP9X, UTF1, UTP3, UTS2R, VAMP3, VAMP8, VAPB, VARS2, VAV2, VCF1, VCL, VDR, VEGFC, VEZF1, VMO1, VMP1, VPS26C, VPS37B, VTI1B, VWCE, WDR4, WDR41, WDR54, WDR70, WDR73, WDR75, WDR81, WDR90, WHAMM, WIZ, WNT6, WNT7B, WSB2, WTAP, WWC1, WWC3, XKR8, XPC, XYLT2, YARS2, YBX3, YWHAG, YY1AP1, ZC3H12A, ZCCHC10, ZCCHC3, ZDHHC4, ZFAND2A, ZFAND2B, ZFP36, ZFP36L1, ZFPM1, ZFYVE1, ZGPAT, ZMIZ1, ZNF114, ZNF165, ZNF195, ZNF205, ZNF219, ZNF224, ZNF239, ZNF254, ZNF283, ZNF30, ZNF337, ZNF383, ZNF417, ZNF446, ZNF467, ZNF480, ZNF492, ZNF575, ZNF579, ZNF584, ZNF593, ZNF609, ZNF672, ZNF680, ZNF7, ZNF71, ZNF714, ZNF722, ZNF77, ZNF771, ZNF777, ZNF786, ZNF79, ZNF85, ZNG1B, ZP3, ZPR1, ZRANB3, ZSCAN10, ZWINT

Column: cc-11-3472-s02.xls-CdCl2_12h-Symbol
Genes (2100): AAMP, AAR2, AARS1, AASDHPPT, ABCB10, ABCC3, ABCF2, ABHD5, ABI1, ABL2, ABRACL, ABRAXAS1, ABTB2, ABTB3, ACAA1, ACAA2, ACAT2, ACBD3, ACO1, ACO2, ACOT2, ACOT7, ACOX2, ACSS1, ACTB, ACTC1, ACTL6A, ACTL8, ACTR10, ACTR6, ACYP1, ADAMTSL4, ADCK2, ADCY3, ADGRG1, ADI1, ADORA2B, ADRA2C, AEBP2, AFF4, AGFG1, AGPAT3, AHCTF1, AHCYL1, AHNAK, AHR, AHSA1, AIMP1, AIMP2, AJUBA, AK2, AKAP1, AKAP17A, AKIP1, AKR1B10, AKR1C1, ALDH2, ALDH3A2, ALDH7A1, ALDOA, ALG5, ALKBH2, ALPK2, ALS2CL, ALYREF, AMD1, AMDHD2, AMIGO2, AMZ2, ANAPC1, ANAPC4, ANAPC5, ANG, ANGPTL4, ANKK1, ANKRD10, ANKRD11, ANKRD12, ANKS3, ANP32B, ANP32E, ANTKMT, ANXA1, ANXA11, ANXA4, ANXA5, ANXA7, AOPEP, AP1M2, AP2B1, AP5Z1, APEX1, APOH, APOL2, AREG, ARF1, ARF3, ARFGAP1, ARFGEF3, ARFIP2, ARHGAP1, ARHGAP11A, ARHGAP17, ARHGEF18, ARL1, ARL3, ARL6IP1, ARNT2, ARPC1B, ARPC2, ARPC5L, ARV1, ASB13, ASGR1, ASH2L, ASNS, ASPH, ASTN2, ASXL2, ATAD1, ATAD2, ATF2, ATF3, ATF7IP2, ATG101, ATG12, ATG4A, ATG5, ATIC, ATL2, ATP1B1, ATP2A2, ATP5MC1, ATP5MC2, ATP5MC3, ATP5ME, ATP5PB, ATP6V0A1, ATP6V0B, ATP6V0C, ATP6V0D1, ATP6V0E1, ATP6V1A, ATP6V1C1, ATP6V1D, ATP6V1E1, ATP6V1E2, ATP6V1F, ATP6V1G1, ATP6V1H, ATP9A, ATR, ATRAID, AURKA, AUTS2, AVPI1, AZIN1, B3GALNT2, B4GALT1, B4GALT2, B4GALT4, BAD, BAG1, BAG3, BAG5, BAIAP2, BAIAP2L2, BAMBI, BANP, BARD1, BASP1, BAZ1A, BAZ1B, BBS2, BBS5, BBX, BCAN, BCKDK, BCL2A1, BCL3, BCS1L, BEX1, BEX2, BEX4, BFSP1, BID, BIN1, BIRC2, BIRC5, BLMH, BLOC1S2, BLTP2, BLVRA, BMAL1, BMS1, BNIP3, BOLA1, BOLA3, BOP1, BPGM, BRAT1, BRCA1, BRCC3, BRD7, BRI3, BRI3BP, BRIX1, BRMS1, BTBD6, BTN2A2, BUB1B, BUD31, BYSL, BZW1, C11orf24, C11orf52, C14orf119, C19orf33, C1GALT1C1, C1S, C1orf122, C2CD5, C5orf15, C5orf24, C6orf62, C8orf33, C8orf58, CACNA1G, CACYBP, CAD, CALCB, CALM1, CALM2, CALM3, CALR, CAMK2G, CAMK2N1, CAMK2N2, CAMTA2, CAPRIN1, CARHSP1, CASP3, CASP6, CASP9, CAST, CAT, CAV1, CAV3, CAVIN1, CBFB, CBX1, CCDC107, CCDC167, CCDC34, CCDC59, CCDC6, CCDC85B, CCDC88A, CCDC88B, CCDC90B, CCK, CCL2, CCL26, CCM2, CCN1, CCNA2, CCNB1, CCNB1IP1, CCNB2, CCND3, CCNE1, CCNH, CCNI, CCNQ, CCT4, CCZ1B, CD109, CD24, CD44, CD99L2, CDC123, CDC16, CDC20, CDC23, CDC25B, CDC26, CDC42SE2, CDC45, CDC6, CDCA2, CDCA3, CDCA7, CDCA7L, CDCA8, CDH15, CDK2AP1, CDK4, CDKN1A, CDKN1B, CDKN2C, CDKN2D, CDRT4, CDT1, CEBPD, CEBPG, CEMIP, CEMIP2, CENATAC, CENPA, CENPE, CENPF, CENPN, CENPW, CEP15, CEP170B, CEP55, CEP72, CERS2, CFAP20, CFAP298, CFAP36, CFAP97, CFD, CGREF1, CHAF1A, CHAF1B, CHCHD2, CHCHD4, CHD1L, CHEK1, CHGB, CHKA, CHMP1B, CHMP2B, CHMP4A, CHMP4C, CHORDC1, CHSY1, CHTF18, CHTOP, CIAO1, CIAO2A, CIT, CKAP2, CKAP5, CKLF, CLCN6, CLIC1, CLIC4, CLIP4, CLK1, CLK3, CLN3, CLNS1A, CLU, CMC2, CMSS1, CNBP, CNKSR3, CNN2, CNN3, CNOT10, CNOT6, CNP, COA3, COA6, COASY, COG2, COG3, COG8, COL18A1, COL7A1, COLEC11, COMMD1, COMMD9, COMTD1, COPB1, COPE, COPS3, COPS4, COPS5, COPS6, COPS9, COQ5, COQ7, COQ9, CORO1C, COX11, COX14, COX16, COX20, COX7A2L, COXFA4L3, CPAP, CPEB4, CPLX2, CPSF3, CPSF4, CPSF6, CR2, CRELD2, CREM, CRIPT, CRLS1, CRTC2, CRYAB, CSE1L, CSNK1A1, CSRP2, CTBP1, CTDSP1, CTDSP2, CTNNA1, CTNNB1, CTSA, CTSC, CTSL, CTSZ, CUL1, CWF19L2, CXCL1, CXCL5, CXXC5, CYB561, CYB5A, CYB5R3, CYB5R4, CYFIP1, CYP1A2, CYP24A1, CYP51A1, CYREN, CYTH1, D2HGDH, DAD1, DARS1, DBF4, DBN1, DCAF4, DCBLD1, DCBLD2, DCLK3, DCLRE1A, DCP1A, DCTN2, DCTN4, DCTPP1, DCUN1D5, DDAH2, DDB2, DDC, DDIT3, DDR1, DDRGK1, DDX1, DDX17, DDX23, DDX28, DDX46, DDX47, DDX5, DDX51, DDX54, DEDD2, DEGS1, DEK, DENND3, DERA, DEXI, DGCR2, DGUOK, DHDH, DHFR, DHODH, DHRS2, DHRSX, DHX16, DHX30, DHX36, DHX9, DIAPH1, DIMT1, DKC1, DKK1, DLC1, DLD, DLG5, DLGAP5, DLST, DLX4, DMAC1, DNAJA1, DNAJA3, DNAJB1, DNAJB11, DNAJB2, DNAJB4, DNAJB5, DNAJB6, DNAJB9, DNAJC19, DNAJC2, DNAJC8, DNAJC9, DNTTIP1, DNTTIP2, DOK4, DPF2, DPH7, DPM1, DPY19L1, DRAP1, DRG1, DROSHA, DSCC1, DTL, DTWD1, DTYMK, DUSP1, DUSP12, DUSP14, DUSP16, DUSP3, DUSP5, DUSP8, DUT, DYNC1H1, DYNC1LI2, DYNC2I2, DYNLL1, DYNLL2, DYNLT1, DYRK1B, E2F1, E2F2, E2F3, EAF1, ECI1, ECI2, ECPAS, ECT2, EDN1, EED, EEF2KMT, EEIG1, EFHD2, EHD2, EIF2B1, EIF2B4, EIF2S1, EIF2S2, EIF3B, EIF3D, EIF3E, EIF3F, EIF3H, EIF4A1, EIF4A2, EIF4EBP2, EIF4G2, EIF5, EIF5B, EIPR1, ELAC2, ELAVL1, ELL2, ELMOD2, ELOVL5, ELP5, EMC2, EML4, EMP1, EMP2, ENAH, ENDOD1, ENDOG, ENO3, ENTR1, ENTREP3, EPAS1, EPCAM, EPDR1, EPN2, EREG, ERGIC2, ERLIN1, ERP29, ESCO2, ESPL1, ESYT2, EXO1, EXOSC10, EXOSC6, EXOSC8, EXOSC9, EXT2, EZH2, F11R, F12, F8A1, FA2H, FADD, FADS2, FAF2, FAHD2A, FAIM, FAM107B, FAM110A, FAM111A, FAM117A, FAM13A, FAM13B, FAM156A, FAM162A, FAM20B, FAM20C, FAM217B, FAM234A, FAM241B, FAM24B, FAM32A, FAM53B, FAM53C, FAM81A, FAM86B1, FAM89A, FAN1, FANCA, FANCC, FANCG, FANCI, FARSB, FASTK, FASTKD2, FASTKD4, FBXL15, FBXL19, FBXO17, FBXO21, FBXO22, FBXO41, FBXO5, FBXW5, FDXR, FERMT1, FEZ2, FGFR1, FGFR1OP2, FGFR3, FH, FHL2, FICD, FITM2, FJX1, FKBP11, FKBP2, FKBP4, FLII, FLOT1, FN3KRP, FNDC3A, FNTB, FOS, FOSL2, FOXA2, FOXC1, FOXF2, FOXQ1, FSAF1, FUBP1, FUOM, FUS, FXR1, FZD2, FZD5, G3BP2, GABPB2, GADD45A, GADD45B, GADD45GIP1, GAL3ST1, GALNT14, GALNT18, GALNT3, GAR1, GAS2L1, GATD3, GBA1, GCLC, GCNA, GCSH, GDF15, GDI1, GEM, GEMIN4, GEMIN6, GEMIN7, GET4, GFPT1, GGA1, GGCT, GGH, GGNBP2, GGT6, GHITM, GINS2, GJC2, GLB1, GLIPR1, GLRX3, GLRX5, GLS, GLT8D1, GMPS, GNA11, GNE, GNG11, GNL3, GNPDA1, GNPTG, GNRH2, GOLGA4, GON4L, GORASP2, GOT2, GP9, GPATCH4, GPBP1, GPC1, GPD1L, GPN1, GPN3, GPRC5C, GPRIN2, GRB10, GRB14, GRK5, GRSF1, GRWD1, GSR, GSS, GTF2F2, GTF2H1, GTF2I, GTF3C2, GTPBP1, GYG1, GZF1, H1-0, H1-10, H1-2, H1-3, H1-4, H2AC11, H2AC12, H2AC18, H2AJ, H2AX, H2AZ1, H2BC12, H2BC15, H3-3A, H3-3B, H4C13, H4C2, H4C3, H4C4, HACD3, HADH, HARS2, HAT1, HAUS6, HDAC7, HDDC3, HDGF, HDHD5, HEATR1, HECTD1, HERC4, HERPUD1, HES1, HEXA, HEXIM1, HEY1, HGD, HGH1, HHIPL2, HIBADH, HIF1A, HIKESHI, HILPDA, HINFP, HINT2, HIPK1, HIRA, HKDC1, HLA-A, HLA-C, HLA-F, HLA-G, HMGB1, HMGB2, HMGB3, HMGCS1, HMGN2, HMMR, HMOX1, HNF1A, HNRNPA1, HNRNPA2B1, HNRNPA3, HNRNPAB, HNRNPD, HNRNPDL, HNRNPF, HNRNPH1, HNRNPH2, HNRNPH3, HNRNPR, HNRNPU, HNRNPUL1, HOMER1, HOXC13, HP1BP3, HPCAL1, HPGD, HPS5, HPS6, HS6ST1, HSF1, HSP90AA1, HSP90AB1, HSP90B1, HSPA14, HSPA1A, HSPA1L, HSPA4, HSPA4L, HSPA5, HSPA6, HSPA8, HSPB1, HSPBAP1, HSPD1, HSPE1, HSPH1, HTATSF1, HTRA1, HTRA3, HYAL2, HYPK, IARS1, IARS2, ICMT, ID1, ID2, ID3, ID4, IDE, IDS, IER2, IER3, IER3IP1, IER5, IER5L, IFRD1, IFRD2, IFT22, IFT25, IFT57, IGF2BP1, IGF2R, IGFBP2, IGFBP3, IGFLR1, IK, IKBIP, IL11, IL15, IL20RB, ILDR1, ILK, ILRUN, IMMT, IMP3, IMPA1, IMPA2, IMPDH1, IMPDH2, INAVA, INHBB, INSIG1, INTS15, INTS8, IPO4, IQCE, IQCN, IRF2BP2, IRF5, IRS1, IRS2, ISG15, ISOC1, ITGA7, ITGAV, ITGB1, ITGB1BP1, ITGB5, JADE1, JAG1, JAGN1, JOSD1, JPH3, JTB, KANK2, KAT5, KBTBD4, KCNK5, KCTD1, KCTD11, KCTD3, KCTD9, KDM3B, KEAP1, KIAA0232, KIAA2013, KIF15, KIF20A, KIF22, KIF23, KIF2A, KIF2C, KIF3C, KIFBP, KIFC1, KLC3, KLF13, KLF2, KLF5, KLHDC2, KLHL12, KLHL18, KLHL21, KLHL23, KLHL25, KLHL29, KLHL9, KNSTRN, KNTC1, KPNA2, KPNB1, KRAS, KRT15, KRT18, KRT7, KRT80, KRT86, KRTAP2-4, KYNU, LAMB1, LAMB2, LAMB3, LAMC2, LAMP1, LAMTOR1, LAMTOR2, LAMTOR3, LAMTOR5, LAPTM4B, LARP1, LARP4, LAS1L, LASP1, LBH, LBR, LCE2C, LEO1, LGR4, LIG1, LIN7B, LINGO1, LMAN2L, LMCD1, LMNA, LMNB1, LMNB2, LMO2, LOC389831, LONP1, LPGAT1, LPP, LRATD1, LRFN3, LRFN4, LRIF1, LRR1, LRRC14, LRRC20, LRRC42, LRRC47, LRRC8A, LSM10, LSM14A, LSM6, LSM8, LTAP1, LTBR, LTV1, LUC7L, LUC7L2, LUC7L3, LY6K, LYAR, LYPD1, M6PR, MAD2L1, MAEA, MAFG, MAFK, MAGEA1, MAGEA6, MALL, MALSU1, MAN2A2, MANF, MAP1LC3B, MAP2K1, MAP2K4, MAP3K2, MAP3K6, MAP4, MAP7, MAP7D1, MAPK1IP1L, MAPK6, MAPKAPK5, MAPRE1, MAPT, MARCKS, MARVELD1, MAT2A, MAT2B, MAVS, MBD1, MBD2, MBNL2, MBOAT2, MBOAT7, MBTPS1, MCL1, MCM10, MCM2, MCM3, MCM4, MCM5, MCM6, MCM7, MCMBP, MCRIP2, MCTS1, MDH1, MDP1, ME1, MEA1, MED10, MED22, MED6, MEGF8, MELK, MET, METAP2, METRN, METRNL, METTL1, METTL21A, METTL5, METTL9, MFN2, MFSD1, MGLL, MGRN1, MICA, MICB, MID1, MIMS1, MKKS, MLC1, MLEC, MLLT11, MLPH, MMD, MMGT1, MMS19, MND1, MNX1, MOB4, MOGS, MON1B, MORC4, MORF4L2, MPG, MPLKIP, MPST, MPZL1, MRGBP, MROH6, MRPL12, MRPL14, MRPL15, MRPL16, MRPL18, MRPL19, MRPL35, MRPL37, MRPL38, MRPL39, MRPL40, MRPL41, MRPL46, MRPL48, MRPL50, MRPL54, MRPL55, MRPL57, MRPL58, MRPL9, MRPS11, MRPS12, MRPS14, MRPS16, MRPS17, MRPS2, MRPS23, MRPS25, MRPS26, MRPS28, MRPS31, MRPS33, MRPS34, MRPS35, MRPS5, MRPS6, MRPS7, MRPS9, MSH2, MSH6, MSI2, MSL3, MSX1, MT-CYB, MT-ND3, MT1A, MT1B, MT1E, MT1F, MT1G, MT1H, MT1X, MT2A, MTCH1, MTCP1, MTERF4, MTFP1, MTHFD1, MTHFR, MTHFS, MTIF2, MTR, MTX2, MUC5AC, MUS81, MVD, MVK, MYC, MYCBP, MYH9, MYL6, MYL6B, MYO10, MYO19, MYO1B, MYO1C, MYO1E, MYO5B, MYOF, MYOM2, MYRF, NAA38, NACC1, NAE1, NAGPA, NASP, NAT9, NAV2, NCAPD2, NCAPD3, NCAPG, NCAPH, NCKAP1, NDC1, NDC80, NDFIP1, NDRG1, NDUFA12, NDUFA2, NDUFA5, NDUFA8, NDUFAB1, NDUFAF4, NDUFB1, NDUFB10, NDUFC2, NDUFS1, NECTIN2, NEK2, NEK9, NEMF, NEO1, NET1, NETO2, NEU1, NFE2L1, NFE2L2, NFIA, NFKBIA, NFKBIB, NFS1, NGRN, NHERF1, NHSL3, NIBAN2, NIF3L1, NINJ1, NIP7, NIT2, NKAP, NLE1, NLRX1, NME3, NNMT, NOC3L, NOL3, NOL8, NOLC1, NOP16, NOP56, NOP58, NOSIP, NOSTRIN, NPM1, NPM3, NQO1, NR0B1, NR1H3, NR2C2AP, NR2F1, NR2F2, NR3C1, NR4A1, NRG1, NRIP1, NRP1, NSD2, NSMAF, NSMCE2, NSMCE4A, NSUN2, NTMT1, NUCKS1, NUCLEOLIN, NUDC, NUDCD1, NUDT22, NUDT5, NUF2, NUP205, NUP43, NUP62, NUP85, NUP88, NUP93, NUPR1, NXT1, NXT2, OAZ2, OCIAD2, OCRL, ODC1, OGT, ORC6, OS9, OSBPL3, OSCAR, OSER1, OSGEP, OXTR, P3H2, P4HA2, P4HA3, P4HB, PA2G4, PAGR1, PAICS, PAIP1, PAK1IP1, PAQR3, PAQR7, PARP1, PARP2, PARP4, PAWR, PAXIP1, PBK, PBX1, PC, PCBP1, PCID2, PCK2, PCLAF, PCM1, PCNA, PCOLCE2, PCSK5, PDCD6, PDCD7, PDE4C, PDHB, PDPK1, PDRG1, PDS5A, PDZD7, PEA15, PELO, PEPD, PEX14, PFAS, PFDN2, PFKFB2, PFKM, PGAP4, PGD, PGK1, PGRMC2, PHB2, PHF13, PHF8, PHIP, PHKB, PHLDA1, PHLDA3, PI4KB, PIF1, PIGC, PIGO, PIGY, PIK3C2B, PIM3, PIMREG, PIP4P1, PIR, PITPNA, PITX1, PKMYT1, PKP3, PLA2G4A, PLAC1, PLAU, PLCE1, PLCXD1, PLEC, PLEK2, PLEKHB2, PLEKHG3, PLEKHJ1, PLEKHM1, PLIN2, PLK1, PLK2, PLOD2, PLPBP, PM20D2, PMAIP1, PMEPA1, PNN, PNPT1, POC1A, PODXL, POGK, POGLUT2, POLD1, POLD3, POLD4, POLDIP2, POLG, POLR1H, POLR2F, POLR2I, POLR2L, POLR3E, POLR3K, POMGNT2, PON2, POP5, POP7, POR, PPA1, PPARG, PPCS, PPIC, PPM1A, PPOX, PPP1CC, PPP1R10, PPP1R13L, PPP1R15A, PPP1R16A, PPP1R35, PPP1R9B, PPP2CA, PPP2R3C, PPP3CA, PPRC1, PPWD1, PRAC1, PRADC1, PRDX5, PREB, PRICKLE4, PRIM1, PRKCA, PRKCZ, PRMT5, PRMT7, PROCR, PROP1, PRPF31, PRPF38A, PRPF6, PRPS1, PRPSAP1, PRR7, PRRC2C, PRSS23, PSAP, PSIP1, PSMA1, PSMA4, PSMB10, PSMB7, PSMC6, PSMD1, PSMD3, PSME3IP1, PSMG1, PSMG2, PTBP3, PTCD1, PTCD3, PTEN, PTGES3, PTK2, PTMA, PTP4A1, PTPMT1, PTPN12, PTPRF, PTPRK, PTRH2, PTS, PTTG1, PUF60, PUS1, PUS7, PUSL1, PWP1, PWP2, PXMP2, PXN, PYCR2, PYCR3, QDPR, QSOX1, QTRT2, R3HCC1, R3HDM1, RAB10, RAB15, RAB21, RAB22A, RAB31, RAB34, RAB35, RAB3B, RAB3IP, RAB5A, RAB9A, RABEPK, RABL2B, RABL6, RAC1, RACGAP1, RAD21, RAD23B, RAD50, RAD51, RAD54L, RAF1, RAI1, RALBP1, RAMAC, RANBP1, RANBP9, RAP1GDS1, RARS2, RASIP1, RASSF7, RAX2, RBBP7, RBBP8, RBM10, RBM14, RBM17, RBM18, RBM25, RBM26, RBM28, RBMX, RBX1, RCC2, RCHY1, RCN1, RCN2, RCOR1, RDH11, RDH14, RDX, RECQL, RECQL4, REEP5, RESF1, RFC2, RFC4, RFC5, RFPL2, RGS10, RGS2, RHBDF2, RHEB, RHOF, RIC8A, RIN2, RINT1, RIOK2, RIOX1, RIPK4, RIT1, RMI2, RMND5A, RNASEH2A, RND3, RNF103, RNF114, RNF126, RNF128, RNF130, RNF135, RNF170, RNF187, RNF26, RNF43, RNF7, RNH1, ROCK2, RP9, RPA1, RPA3, RPF2, RPL22L1, RPL26L1, RPL39L, RPP25L, RPP40, RPS26, RPS27L, RPS6KA3, RPS7, RPUSD1, RPUSD2, RRAD, RRAGA, RRAGC, RRM1, RRM2, RRP1, RRP8, RRS1, RSAD1, RSL24D1, RSPO3, RTCB, RTF1, RTN4, RTN4IP1, RUFY1, RUVBL2, RWDD1, RXYLT1, RYBP, S100A2, S100P, S100PBP, SAAL1, SAC3D1, SACM1L, SAE1, SAMM50, SAP30L, SAPCD2, SARAF, SAT1, SAT2, SCAF8, SCNM1, SCO2, SCPEP1, SCRIB, SCYL1, SDC1, SDHA, SDSL, SEC23A, SEC23B, SEC24A, SEC61B, SEC61G, SELENOH, SELENOK, SELENOS, SELENOW, SEMA4C, SEPHS1, SEPHS2, SERF1B, SERP1, SERPINB1, SERPINB8, SERPINE1, SERTAD1, SERTAD2, SET, SETX, SF3A1, SF3B1, SF3B3, SFXN1, SFXN4, SGO2, SGSH, SGTA, SH3KBP1, SH3PXD2A, SH3RF1, SHC1, SHCBP1, SHISA4, SIRT3, SIVA1, SKA3, SKIC8, SKIL, SLAMF7, SLBP, SLC10A3, SLC15A4, SLC16A3, SLC16A5, SLC22A23, SLC25A12, SLC25A22, SLC25A28, SLC25A33, SLC25A37, SLC26A11, SLC27A2, SLC27A5, SLC29A3, SLC2A4RG, SLC35E4, SLC35G2, SLC38A1, SLC39A14, SLC3A1, SLC3A2, SLC44A1, SLC52A2, SLC5A12, SLC7A11, SLC7A5, SLC7A7, SLITRK2, SLU7, SLX1B, SMAD2, SMAD3, SMARCAD1, SMARCC2, SMARCD1, SMARCD3, SMARCE1, SMC1A, SMC3, SMC4, SMIM12, SMO, SMPD4, SMS, SMYD3, SNAI1, SNAP47, SNAPC2, SNAPC4, SNAPIN, SNRNP200, SNRNP25, SNRNP35, SNRNP48, SNRNP70, SNRPB2, SNRPD1, SNX1, SNX17, SNX3, SNX7, SNX8, SORBS3, SOX8, SP100, SP3, SPA17, SPAG5, SPAG9, SPANXA1, SPANXB1, SPANXD, SPC25, SPCS1, SPHK1, SPHK2, SPSB2, SPSB3, SPTSSA, SPTY2D1, SQLE, SQOR, SQSTM1, SRA1, SRGAP2, SRI, SRP14, SRPK1, SRPRA, SRRM1, SRRT, SRSF10, SRSF11, SRXN1, SS18L2, SSBP4, SSNA1, SSR2, SSR3, SSRP1, SSU72, SSUH2, ST13, STARD7, STAT1, STC2, STEAP3, STIP1, STK24, STK39, STK40, STMN1, STOML1, STPG1, STT3A, STUB1, STX1A, STX3, STX4, STYX, SUCO, SURF2, SUZ12, SWAP70, SYNCRIP, SYNE1, TACO1, TAF6, TAF7, TAGLN, TAMM41, TANK, TAP1, TARDBP, TARS1, TAX1BP1, TBC1D14, TBC1D15, TBC1D20, TBC1D7, TBC1D8, TBC1D9B, TBCD, TCEA1, TCEAL3, TCEAL4, TCEAL9, TCF12, TCF3, TCP1, TCTN3, TDG, TDP1, TEDC1, TEDC2, TEFM, TES, TESC, TESK1, TEX2, TEX30, TFAM, TFCP2, TFPT, TFRC, TGM2, TGOLN2, THAP1, THAP12, THAP8, THG1L, THOC7, THOP1, TIA1, TIGAR, TIGD5, TIGD6, TIMELESS, TIMM10, TIMM10B, TIMM21, TIMM50, TIMM8A, TIMM9, TIMP2, TIPARP, TIPIN, TK1, TKT, TLCD5, TLE5, TLNRD1, TM2D3, TM9SF1, TMEM101, TMEM106B, TMEM106C, TMEM107, TMEM109, TMEM121, TMEM126B, TMEM129, TMEM14A, TMEM14C, TMEM150A, TMEM160, TMEM165, TMEM167A, TMEM177, TMEM18, TMEM230, TMEM42, TMEM54, TMEM60, TMEM70, TMEM79, TMEM87A, TMUB1, TMX4, TNFAIP2, TNFRSF1A, TNNI3, TNS3, TOB2, TOE1, TOMM40, TOMM7, TOP1MT, TOP2A, TOP2B, TOR3A, TP53BP1, TP53I3, TPD52, TPM1, TPM4, TPR, TPST2, TPT1, TPX2, TRA2B, TRABD, TRADD, TRAF7, TRAPPC2L, TRIB3, TRIM16, TRIM24, TRIM26, TRIM28, TRIM6, TRIM7, TRIP12, TRIP6, TRMO, TRUB2, TSC1, TSEN15, TSEN2, TSEN34, TSEN54, TSFM, TSLIG3C, TSN, TST, TTC1, TTC19, TTC27, TTC32, TTLL12, TUBA4A, TUBA4B, TUBA8, TUBB, TUBB3, TUBB4B, TUBB6, TUBB8, TUFT1, TVP23B, TWF1, TXNDC15, TXNL4A, TYMS, TYW3, U2AF1, U2SURP, UAP1L1, UBA2, UBA5, UBA52, UBB, UBC, UBE2A, UBE2B, UBE2D3, UBE2E3, UBE2H, UBE2K, UBE2R2, UBE2S, UBE2T, UBE2Z, UBE3A, UBOX5, UBQLN1, UBR4, UBR7, UBXN8, UCHL1, UCHL5, UCK2, UFC1, UGDH, UHRF1, UIMC1, UMPS, UNC50, UPF1, UPF3A, UPP1, UQCC1, USB1, USP1, USP11, USP12, USP22, USP32, USP39, USP42, USP7, USPL1, UTP11, VANGL1, VARS2, VASP, VAV1, VDAC3, VEZF1, VKORC1L1, VMA12, VMP1, VOPP1, VPS18, VPS26A, VPS26C, VPS37B, VPS37C, VPS4A, VPS72, VTI1B, WAC, WDHD1, WDR1, WDR12, WDR20, WDR4, WDR54, WDR55, WDR73, WDR75, WDR81, WDR90, WRN, WSB1, WSB2, WWC1, WWC3, XBP1, XPO6, XRCC1, XYLT2, YARS2, YIPF3, YIPF5, YIPF6, YLPM1, YRDC, YTHDF1, YTHDF2, YTHDF3, YWHAG, YWHAH, YY1AP1, ZBTB45, ZBTB5, ZC3H11A, ZC3HAV1, ZC3HAV1L, ZCCHC3, ZDHHC11, ZFAND1, ZFAND2A, ZFAND5, ZFP36L1, ZFP36L2, ZFTRAF1, ZFYVE19, ZKSCAN1, ZNF114, ZNF143, ZNF165, ZNF195, ZNF207, ZNF217, ZNF219, ZNF24, ZNF394, ZNF395, ZNF398, ZNF438, ZNF446, ZNF48, ZNF592, ZNF598, ZNF622, ZNF629, ZNF646, ZNF672, ZNF7, ZNF77, ZNF777, ZNG1B, ZNHIT1, ZNRD2, ZRSR2, ZWINT, ZZZ3
